Paper: PMC3640027
Gene lists read by software from the paper's tables and supplementary files (Rummagene). Names were converted to human gene symbols, whatever the organism studied; row order is not kept.

Column: pone.0062752.s009.xls-Sheet1-Unnamed_1
Caption: change ≥1.5, P≤.05 and 87 downregulated (fold change ≤0.67, P≤.05) in XG19 HMCL (supplementary **Table S4**)  Genes deregulated in wild-type TP53 XG19 human myeloma cell line. (XLS)  Click here for additional data file
Genes (118): TP53INP2 ARG2 RND3 BHLHE22 ZFYVE21 SLC9D1 MACROD2 FAS MAFF UBE2L6 DDB2 SLC18B1 TMEM200A PLXNB2 SLITRK5 ASTN2 GM2A CADM1 MTARC1 BICD2 RHOQ DSEL ZBTB38 RASSF5 CXCR4 IL6R ATF3 TRIM22 TMEM158 CHN1 DGKE TSPAN12 GSTZ1 FTH1 GFPT1 NT5DC1 PMAIP1 DEPDC1 SULF2 SLC39A10 SPCS3 ITGB1 SHROOM2 FDXR CD44 PLAC1 TMEM45A CISD2 C1orf53 SHROOM3 INSIG1 INHBE TRIM43 PRICKLE1 FAM53A TM7SF3 TNFRSF10B KCTD12 ABI2 PRAMEF12 RAP1A GADD45B RAB30 TCF4 CEL C4A PPM1A MID1 ISG20 PFKFB4 SLC31A1 IVNS1ABP TNC ARNT CD38 DHFR2 DHCR7 PALM2AKAP2 PMEPA1 MYO6 GPRIN3 SLC33A1 FGFR2 NFE2L2 NELL2 DDIT4 SESN2 PCYOX1L LRFN1 ZCCHC2 ACTA2 COXFA4 TNPO1 NUFIP2 DDHD2 PHF11 SULF1 SEMA4D PPP6C ACSL4 HMGA2 BNIP3 GNG12 TMED4 IFI16 FAM78B PERP DESI2 BHLHE40 TPM3 TBC1D1 COL6A3 AMACR VPS13B CLDN12 PIK3C2A RPS27L STAM2

Column: pone.0062752.s010.xls-Sheet1-Unnamed_1
Caption: and 60 downregulated (fold change ≤0.67, P≤.05) by DEPDC1A knockdown in XG2 HMCL (supplementary **Table S5**)  Genes deregulated in mutated TP53 XG2 human myeloma cell line. (XLS)  Click here for additional data file
Genes (87): LIFR TUBE1 TPM3 TSC22D3 DDHD2 HPSE RPS6KA3 KIF21B TPD52 NLRP1 DGKE SLC3A2 GTF2H1 EHHADH SHMT2 CCPG1 PHGDH TMED4 EPHA4 SESN2 CCSAP AP1S2 SFN OSBPL6 ZNF532 PCK2 RNF187 CREB3L2 STC2 DEPDC1 ARL4C H2BC21 SLC7A11 KATNAL1 CTH SLC35F1 CFAP97 ZFP69B ICAM1 BRMS1L GK5 PSAT1 NR2F1 PPM1A ABCA1 SLC25A20 WFS1 DHDDS S100A10 CSRP2 H1-0 CAV1 PMAIP1 BAMBI BICD1 RIT1 FAM107B CLEC2B ACTL6A ASNS CD44 STS UTRN LONP1 SLC12A2 SYT11 TXNIP IKZF1 ZFYVE21 RIPOR2 IRS1 SLC6A6 RAP1A NFE2L1 CEBPB MAGED2 CCNG2 CBS ABI2 CSF2RB DELE1 INHBE SERPINH1 SPCS3 TRIB3 ZNF275 ASS1

Column: pone.0062752.pdf-1-upregulated_by
Genes (12): FDXR RAB30 CD38 PCYOX1L DDB2 CEL SULF2 PRAMEF12 IL6R RAP1A IVNS1ABP CXCR4

Column: pone.0062752.pdf-1-downregulated_by
Genes (39): CLGN SULF1 MAFF INSIG1 ZBTB38 BHLHE40 DEPDC1 LDLR TMEM200A MID1 ARNT TMED4 SLC31A1 TNPO1 LSS AMACR MYO6 SPCS3 TPM3 PPP6C ABI2 NUFIP2 PFKFB4 DESI2 DDHD2 PPM1A ZFYVE21 SLC33A1 TSPAN12 BHLHE22 UBE2L6 KCTD12 SLITRK5 DDIT4 CLDN12 CISD2 RMND5A TMEM45A FTH1

Column: pone.0062752.pdf-2-Gene_Name
Genes (12): TPM3 TMED4 RAP1A SPCS3 ABI2 DEPDC1 ZFYVE21 PPP6C ACTL6A PPM1A CISD2 DDHD2

Column: pone.0062752.s011.xls-Sheet1-Gene_Name
Caption: DEPDC1ALow and DEPDC1AHigh MMCs using SAM supervised analysis (1000 permutation, fold change ≥2, supplementary **Table S6**)  Genes overexpressed in DEPDC1A high patients compared to DEPDC1 low patients. (XLS)  Click here for additional data file
Genes (296): RHNO1 CDCA2 CDC20 GAGE1 CALD1 SLC2A10 BEX3 NAP1L3 PHACTR3 DCK AURKA TLE1 NCAPH MYBL2 KIF4A CEP55 CD58 EPDR1 SHROOM3 GBA3 NES GINS1 MCM3 GABRG2 EGR4 CDC25A CHML KIF20B PCNA HMGN5 CENPW CD83 GABRB2 XK XKRX RAD51 CKS1B GAGE12C LY6E RUMY1 IGK TACC3 CD19 MCM10 SAMD15 ESPL1 ELOVL6 STMN1 BIRC5 FERMT2 NEDD9 SLC44A5 CD28 KIF14 PPM1H PAGE1 MAGEA3 DEPDC1 STIL KIF21B MGAT4C FNBP1 MKI67 BUB1 NIBAN1 TPX2 INHBE KIF23 EZH2 NUDT1 CDC45 TIMELESS TNFRSF4 UHRF1 FABP5 KIF19 TNF MCM2 TMEM255A CTAG2 FGF13 TMEM156 HJURP MCM4 SOWAHC TCF7L2 SCD5 KHDRBS3 GAGE12F CENPA DTL KIF11 DEPDC1B TRIO IFI27 PLK4 NR2F2 OIP5 BCHE CDCA5 ABCB1 RSPO3 CDKN3 FBXW10 SCYL2 SLC35B4 CHRNA1 WLS TOP2A VNN1 COX7B2 HES1 RIBC2 MELK MSH6 COL18A1 GMNN ANK3 ZWILCH ZNF551 NUF2 CD109 CDKN2C PKP2 MYL2 ZNF367 APOBEC3B GINS2 CHRM3 CADM2 E2F8 PRC1 HTR2C HEY1 DPEP3 MC4R SYNPO2 SPAG5 NCAPG E2F2 SMC2 EXO1 ZNF569 NETO2 MCM7 MN1 SKA3 PTGS2 BUB1B MAGEA1 INSM1 PARP15 CXCL3 MMP19 CENPF KIF18B CCNB1 POLA1 PHF19 SGCB CENPN TOX2 CCNB2 CCND2 E2F7 FOXK1 GAS1 BRCA1 MCM6 PIMREG HMGB3 TPM2 HGF CTHRC1 TNFAIP3 TTK TSPAN12 RAB15 CXCL2 NCAPG2 IGL SCN3A ADGRV1 HELLS CD74 HYCC1 ADGRB3 NRN1 DCLK1 MAD2L1 ECT2 POLE2 TRNAU1AP NUSAP1 TLR4 FANCI INAVA MGST2 GGH FIGNL1 MSH2 TRIP13 NSD2 TYMS RFC4 GPR15 CCNF SPC24 ALDOB MAGEA12 PBK FOXM1 COBLL1 IER3 GPR63 RMI2 MAGEA6 CHEK1 KYNU RAD51AP1 CENPU ESRP1 UBE2T PCLAF CNTN5 ATAD2 DLGAP5 CDCA3 PLEKHA5 NDC80 LTBR TCEA3 RRAS2 MCM5 KIF15 ABCB4 MFAP3L CCDC138 CDCA8 ZWINT CCNA2 EGR3 BLK SHMT1 STMN2 TMSB15A PLCB1 DMD NOL4 NEK2 SVOP ANLN RUNX1T1 POLQ TK1 CENPK POPDC3 USP13 PDE3B STK31 SLA CYBRD1 CDC6 PPIL4 CTAG1A DPY19L2 CLGN DCAF4L2 RACGAP1 CD163L1 ASPM XAGE1A DSCC1 PCSK5 EVA1C FCMR KIF20A KNL1 UBE2C LAMB3 DIAPH3 IGFBP7 HMMR SHCBP1 RRM2 SGO2 CENPH RFC5 KLHL14 CDC7 SV2B SPC25 SHTN1 DEK ISL2 VANGL1

Column: pone.0062752.s008.xls-Sheet2-Unnamed_1
Caption: and 125 downregulated (fold change ≤0.67, P≤.05) by DEPDC1A knockdown in XG7 HMCL (supplementary **Table S3**)  Genes deregulated in wild-type TP53 XG7 human myeloma cell line. (XLS)  Click here for additional data file
Genes (121): HABP4 TVP23B TMED4 ARNT LGR4 ADAM9 CLEC2D LSM5 RAB30 FDXR BCL6 ZBTB38 CDS1 CREBL2 SLC33A1 UNC13C FTH1 SHMT2 TPM3 CTSS CCNG2 MYO6 BIRC5 FERMT2 SLC31A1 EPS8 FKBP11 MAL2 DDHD2 PRAMEF12 CEL SPCS3 SGCE CD38 EPB41L2 SULF2 MEF2A IGL PPM1A MID1 PECAM1 DESI2 LSS ADM PDE4D FBXO28 IDH1 LDLR SLITRK5 P2RY8 SNW1 DDIT4 CLDN12 TIPARP PPP6C BBX DCPS AMACR ETV5 BTG2 PYHIN1 CTLA4 RNASE4 ABI2 RAB2A MXD1 CISD2 SULF1 BHLHE40 SHROOM3 PTGER4 GALNT3 TNPO2 RAP1A HNRNPA1 CLIP1 TSC22D3 TSPAN7 TNPO1 NUFIP2 IFITM1 BHLHE22 CCPG1 ARL4C MATN1 CCDC50 TWF1 CCR5 CXCR4 TMEM45A FZD6 IL6R KCTD12 EFCAB14 FDFT1 GLRX ROBO1 AGPS TSPAN5 TSPAN12 GNB5 TNFSF9 RECK RAP2A PLCB1 PFKFB4 CLGN AP1S2 PCYOX1L TMEM200A INSIG1 CT45A5 GRK3 DEPDC1 TRIM2 DDB2 GZMA RMND5A CT45A1 KLF9 CREB3L2
